Gene lists read by software from the paper's tables and supplementary files (Rummagene). Names were converted to human gene symbols, whatever the organism studied; row order is not kept.

Genes (536): ABAT, ABCC3, ABCG1, ABHD17C, ACKR2, ACOT11, ADAM12, ADAMTS1, ADAMTS15, ADCY1, ADCYAP1R1, ADGRB2, ADGRF1, ADIRF, ADM, AHNAK, AMIGO2, ANG, ANKRD22, ANKRD29, ANKRD55, ANKRD9, ANLN, ANXA2, ANXA4, AOX1, APLP1, APOD, APOL2, AQP3, ARG2, ARHGAP11A, ARHGAP27, ARHGEF26, ARHGEF39, ARID5B, ARRDC2, ARSI, ASF1B, ASIC2, ASPM, ATOH8, ATP1B1, ATP6V1A, ATP8B3, AUNIP, AURKB, B3GALT4, B3GNT7, B4GALNT2, B4GALNT3, B4GALNT4, BAIAP2L1, BCL2L10, BCL6, BCO1, BEX1, BICDL2, BIRC5, BLM, BMP6, BRCA2, BRINP1, BRIP1, BTG2, BUB1, BUB1B, C15orf62, C1QTNF2, C1R, C1orf116, C1orf167, C2CD4B, C6orf141, CAMK2N2, CAMK4, CAPN8, CASZ1, CATSPERB, CAVIN4, CBLN1, CBLN4, CCL8, CCNA1, CCNA2, CCNB1, CCNB2, CCNE2, CD55, CDA, CDC20, CDC25A, CDC25C, CDC45, CDC6, CDCA2, CDCA3, CDCA5, CDCA7L, CDCA8, CDH2, CDK1, CDKN2B, CDKN3, CDYL2, CEBPD, CENPA, CENPE, CENPF, CENPH, CENPI, CENPK, CENPU, CEP55, CFD, CGN, CHD5, CHRD, CIP2A, CITED2, CKAP2, CKAP2L, CKS2, CLCF1, CLDN1, CLDN4, CLEC3B, CLEC4E, CLSPN, COCH, COL17A1, CRABP2, CRAT, CREB3L4, CRISPLD1, CRMP1, CRYAB, CSRNP3, CSRP2, CYP26A1, CYP3A5, CYP4B1, DAPK1, DDIAS, DDX52, DEPDC1, DEPP1, DEPTOR, DHRS3, DIAPH3, DKK1, DKK3, DLGAP1, DLGAP5, DNAJC6, DPYSL4, DSC2, DTL, DUSP1, DUSP23, DYNLT3, E2F1, E2F2, E2F7, E2F8, ECM1, EDAR, EFNA1, EGFL6, EIF4E3, ELANE, ELF3, ELL2, ENC1, EPB41L2, EPHB1, ERBB3, ERCC6L, ERMN, ERVMER34-1, ESCO2, ETNPPL, EXO1, FAM111B, FAM149A, FAM222A, FAM3C, FBN2, FBXL16, FBXO43, FETUB, FGB, FGF1, FHDC1, FLRT1, FNDC5, FOLH1, FOSL2, FOXM1, FOXO1, FREM1, FRRS1L, GABARAPL1, GABRP, GADD45A, GAL, GAL3ST1, GALNT12, GALNT13, GALNT15, GAS2L3, GBP2, GCNT3, GDF15, GGH, GINS1, GINS2, GLI1, GLT8D2, GPBAR1, GPER1, GPLD1, GPR137C, GPR157, GPRC5C, GPSM2, GPX3, GRAMD1C, GRB7, GRIA1, GTSE1, HAL, HAP1, HELLS, HEY2, HJURP, HMGA2, HMMR, HNF1B, HPSE, HTATIP2, ID4, IER3, IGDCC4, IL15, IL6ST, IQGAP3, IRS2, IRX5, ISG20, ISOC1, ITGA3, JUNB, JUP, KCNF1, KCNK15, KCNN4, KIAA0513, KIF11, KIF14, KIF15, KIF18A, KIF18B, KIF20A, KIF23, KIF24, KIF2C, KIF4A, KIFC1, KLC3, KLK2, KNL1, KRT80, KSR1, LAMA1, LBP, LGALS3, LIF, LIMK2, LINGO2, LMCD1, LMNB1, LMO7, LMOD1, LPIN3, LRATD2, LRRN1, LTBP1, LURAP1L, LYPD3, LYPD6, MAD2L1, MAFF, MAFK, MALL, MAOA, MAP3K5, MCM10, MEGF6, MELK, MET, MFAP2, MFAP5, MKI67, MMP11, MMP16, MOCOS, MRGPRE, MRPS2, MST1R, MTF1, MTUS2, MVP, MXD3, MYB, MYBL2, NABP1, NCAPG, NCAPH, NDC80, NDRG1, NECTIN4, NEIL3, NEK2, NETO2, NIBAN2, NKD1, NLGN3, NLRC5, NNAT, NNMT, NOS3, NPAS3, NPR2, NREP, NUF2, OIP5, ORC1, ORC6, OVGP1, PABPC4L, PAG1, PANX2, PAX8, PBK, PC, PCDH1, PCED1B, PCK1, PCLAF, PCSK5, PDE1A, PDE5A, PDZK1IP1, PER2, PERP, PGR, PGRMC1, PHYHIPL, PIK3R3, PIMREG, PIP5K1B, PLA2G10, PLA2G2A, PLAAT3, PLAAT4, PLEKHB1, PLEKHG4B, PLEKHM1, PLEKHN1, PLK1, PLK4, PNPLA2, PNPLA3, POLD4, POLQ, PPFIBP2, PPP1R13L, PPP1R3G, PPP2R2C, PRB3, PRDM8, PRG4, PSRC1, PTHLH, PTPRN2, PTPRR, PTTG1, RAB11FIP1, RAB39B, RAB40B, RAD51, RAD51AP1, RAD54L, RAPGEF3, RASEF, RASSF2, RBP4, RBP7, RETREG1, REXO5, RGS6, RGS7BP, RHEX, RHPN2, RIMKLB, RIMS4, RLN2, RNASE4, ROBO2, RORC, RPS6KA5, RRM2, RTKN2, S100A3, S100A6, S100P, SACK1D, SBNO2, SCARA5, SCGB2A2, SDCBP2, SDK2, SECTM1, SEMA3D, SEMA4B, SERPINB8, SERPING1, SESTD1, SFRP4, SGK1, SGO1, SGO2, SGPP2, SGSM1, SH2D3A, SHCBP1, SKA1, SKA3, SLC12A7, SLC15A1, SLC15A4, SLC16A3, SLC16A9, SLC18A2, SLC1A1, SLC27A6, SLC2A9, SLC31A2, SLC34A2, SLC44A4, SLC47A1, SLC5A1, SLC60A1, SLC6A12, SLCO4A1, SMIM31, SNX29, SOCS3, SOD2, SORCS1, SPAG5, SPC24, SPC25, SPDEF, SPINT1, SPSB2, SPTLC3, SRARP, SRD5A3, ST3GAL1, ST8SIA2, STARD4, STBD1, STUM, SYNE2, SYT16, TACC2, TACC3, TBC1D2, TBC1D8, TC2N, TCEAL7, TEDC2, TEX101, TGFBI, TICRR, TK1, TLR4, TMBIM1, TMC5, TMEM140, TMEM154, TMEM184A, TMEM26, TMEM45B, TMEM61, TMEM63C, TMEM92, TMOD1, TMSB15A, TNFAIP2, TNFRSF19, TNS4, TOP2A, TP53INP2, TPX2, TRIP13, TROAP, TRPC4, TSPAN15, TSPAN8, TTC22, TTC39A, TTC9, TTK, TWF2, TYMP, TYMS, UBE2C, UBE2T, UHRF1, USP43, VASH2, VSTM4, VWC2, WDR62, XRCC2, ZFP36, ZNF367, ZNF492, ZNF695, ZNF704, ZNF730, ZNF732, ZWINT
Column: jciinsight-11-195254-s119.xlsx-SupplementalTable8_GERM-hgnc_symbol

Genes (537): ABAT, ABCC3, ABCG1, ABHD17C, ACKR2, ACOT11, ADAM12, ADAMTS1, ADAMTS15, ADCY1, ADCYAP1R1, ADGRB2, ADGRF1, ADIRF, ADM, AHNAK, AMIGO2, ANG, ANKRD22, ANKRD29, ANKRD55, ANKRD9, ANLN, ANXA2, ANXA4, AOX1, APLP1, APOD, APOL2, AQP3, ARG2, ARHGAP11A, ARHGAP27, ARHGEF26, ARHGEF39, ARID5B, ARRDC2, ARSI, ASF1B, ASIC2, ASPM, ATOH8, ATP1B1, ATP6V1A, ATP8B3, AUNIP, AURKB, B3GALT4, B3GNT7, B4GALNT2, B4GALNT3, B4GALNT4, BAIAP2L1, BCL2L10, BCL6, BCO1, BEX1, BICDL2, BIRC5, BLM, BMP6, BRCA2, BRINP1, BRIP1, BTG2, BUB1, BUB1B, C15orf62, C1QTNF2, C1R, C1orf116, C1orf167, C2CD4B, C6orf141, CAMK2N2, CAMK4, CAPN8, CASZ1, CATSPERB, CAVIN4, CBLN1, CBLN4, CCL8, CCNA1, CCNA2, CCNB1, CCNB2, CCNE2, CD55, CDA, CDC20, CDC25A, CDC25C, CDC45, CDC6, CDCA2, CDCA3, CDCA5, CDCA7L, CDCA8, CDH2, CDK1, CDKN2B, CDKN3, CDYL2, CEBPD, CENPA, CENPE, CENPF, CENPH, CENPI, CENPK, CENPU, CEP55, CFD, CGN, CHD5, CHRD, CIP2A, CITED2, CKAP2, CKAP2L, CKS2, CLCF1, CLDN1, CLDN4, CLEC3B, CLEC4E, CLSPN, COCH, COL17A1, CRABP2, CRAT, CREB3L4, CRISPLD1, CRMP1, CRYAB, CSRNP3, CSRP2, CYP26A1, CYP3A5, CYP4B1, DAPK1, DDIAS, DDX52, DEPDC1, DEPP1, DEPTOR, DHRS3, DIAPH3, DKK1, DKK3, DLGAP1, DLGAP5, DNAJC6, DPYSL4, DSC2, DTL, DUSP1, DUSP23, DYNLT3, E2F1, E2F2, E2F7, E2F8, ECM1, EDAR, EFNA1, EGFL6, EIF4E3, ELANE, ELF3, ELL2, ENC1, EPB41L2, EPHB1, ERBB3, ERCC6L, ERMN, ERVMER34-1, ESCO2, ETNPPL, EXO1, FAM111B, FAM149A, FAM222A, FAM3C, FBN2, FBXL16, FBXO43, FETUB, FGB, FGF1, FHDC1, FLRT1, FNDC5, FOLH1, FOSL2, FOXM1, FOXO1, FREM1, FRRS1L, GABARAPL1, GABRP, GADD45A, GAL, GAL3ST1, GALNT12, GALNT13, GALNT15, GAS2L3, GBP2, GCNT3, GDF15, GGH, GINS1, GINS2, GLI1, GLT8D2, GPBAR1, GPER1, GPLD1, GPR137C, GPR157, GPRC5C, GPSM2, GPX3, GRAMD1C, GRB7, GRIA1, GTSE1, HAL, HAP1, HELLS, HEY2, HJURP, HMGA2, HMMR, HNF1B, HPSE, HTATIP2, ID4, IER3, IGDCC4, IL15, IL6ST, IQGAP3, IRS2, IRX5, ISG20, ISOC1, ITGA3, JUNB, JUP, KCNF1, KCNK15, KCNN4, KIAA0513, KIF11, KIF14, KIF15, KIF18A, KIF18B, KIF20A, KIF23, KIF24, KIF2C, KIF4A, KIFC1, KLC3, KLK2, KNL1, KRT80, KSR1, LAMA1, LBP, LGALS3, LIF, LIMK2, LINGO2, LMCD1, LMNB1, LMO7, LMOD1, LOC124903372, LPIN3, LRATD2, LRRN1, LTBP1, LURAP1L, LYPD3, LYPD6, MAD2L1, MAFF, MAFK, MALL, MAOA, MAP3K5, MCM10, MEGF6, MELK, MET, MFAP2, MFAP5, MKI67, MMP11, MMP16, MOCOS, MRGPRE, MRPS2, MST1R, MTF1, MTUS2, MVP, MXD3, MYB, MYBL2, NABP1, NCAPG, NCAPH, NDC80, NDRG1, NECTIN4, NEIL3, NEK2, NETO2, NIBAN2, NKD1, NLGN3, NLRC5, NNAT, NNMT, NOS3, NPAS3, NPR2, NREP, NUF2, OIP5, ORC1, ORC6, OVGP1, PABPC4L, PAG1, PANX2, PAX8, PBK, PC, PCDH1, PCED1B, PCK1, PCLAF, PCSK5, PDE1A, PDE5A, PDZK1IP1, PER2, PERP, PGR, PGRMC1, PHYHIPL, PIK3R3, PIMREG, PIP5K1B, PLA2G10, PLA2G2A, PLAAT3, PLAAT4, PLEKHB1, PLEKHG4B, PLEKHM1, PLEKHN1, PLK1, PLK4, PNPLA2, PNPLA3, POLD4, POLQ, PPFIBP2, PPP1R13L, PPP1R3G, PPP2R2C, PRB3, PRDM8, PRG4, PSRC1, PTHLH, PTPRN2, PTPRR, PTTG1, RAB11FIP1, RAB39B, RAB40B, RAD51, RAD51AP1, RAD54L, RAPGEF3, RASEF, RASSF2, RBP4, RBP7, RETREG1, REXO5, RGS6, RGS7BP, RHEX, RHPN2, RIMKLB, RIMS4, RLN2, RNASE4, ROBO2, RORC, RPS6KA5, RRM2, RTKN2, S100A3, S100A6, S100P, SACK1D, SBNO2, SCARA5, SCGB2A2, SDCBP2, SDK2, SECTM1, SEMA3D, SEMA4B, SERPINB8, SERPING1, SESTD1, SFRP4, SGK1, SGO1, SGO2, SGPP2, SGSM1, SH2D3A, SHCBP1, SKA1, SKA3, SLC12A7, SLC15A1, SLC15A4, SLC16A3, SLC16A9, SLC18A2, SLC1A1, SLC27A6, SLC2A9, SLC31A2, SLC34A2, SLC44A4, SLC47A1, SLC5A1, SLC60A1, SLC6A12, SLCO4A1, SMIM31, SNX29, SOCS3, SOD2, SORCS1, SPAG5, SPC24, SPC25, SPDEF, SPINT1, SPSB2, SPTLC3, SRARP, SRD5A3, ST3GAL1, ST8SIA2, STARD4, STBD1, STUM, SYNE2, SYT16, TACC2, TACC3, TBC1D2, TBC1D8, TC2N, TCEAL7, TEDC2, TEX101, TGFBI, TICRR, TK1, TLR4, TMBIM1, TMC5, TMEM140, TMEM154, TMEM184A, TMEM26, TMEM45B, TMEM61, TMEM63C, TMEM92, TMOD1, TMSB15A, TNFAIP2, TNFRSF19, TNS4, TOP2A, TP53INP2, TPX2, TRIP13, TROAP, TRPC4, TSPAN15, TSPAN8, TTC22, TTC39A, TTC9, TTK, TWF2, TYMP, TYMS, UBE2C, UBE2T, UHRF1, USP43, VASH2, VSTM4, VWC2, WDR62, XRCC2, ZFP36, ZNF367, ZNF492, ZNF695, ZNF704, ZNF730, ZNF732, ZWINT
Column: jciinsight-11-195254-s119.xlsx-SupplementalTable8_GERM-ensembl_gene_id

Paper: PMC12892900
